Gene lists read by software from the paper's tables and supplementary files (Rummagene). Names were converted to human gene symbols, whatever the organism studied; row order is not kept.

Genes (32): ATP4A CDX1 CEACAM5 CLPSL1 CST1 ERP27 GP2 GPHA2 GSTA2 GUCA1C HOXA10 KLK1 KRT16 MSLN PDIA2 PITX1 PLA2G1B PM20D1 PNLIPRP2 PRSS3 RBPJL SERPINB5 SERPINI2 SI SLC6A14 SLCO1B3 SPX SYCN TINAG TMEM52 TMPRSS4 UGT1A9
Column: oncotarget-08-42537.nxml--Symbol
Caption: significantly activated or inhibited upstream transcription regulators identified by IPA are listed in Table **3**  Top 15 significant upstream transcription regulatorsInhibitionTP53NUPR1NKX2-3HNF1ACDKN2Aestrogen receptorRB1TCF3TRIM24BCL6NR5A2SATB1IRF4RBL1SPDEFActivationSTAT3CTNNB1SP1CEBPBNFkB (complex)TBX2IRF1IRF7FOXM1STAT1ETS1JUNFOXO1E2F3MBD2

Genes (28): BCL6 CDKN2A CEBPB CTNNB1 E2F3 ETS1 FOXM1 FOXO1 HNF1A IRF1 IRF4 IRF7 JUN MBD2 NKX2-3 NR5A2 NUPR1 RB1 RBL1 SATB1 SP1 SPDEF STAT1 STAT3 TBX2 TCF3 TP53 TRIM24
Column: oncotarget-08-42537.nxml--Upstream_Regulator

Paper: PMC5522086
